Source: Rummagene, which extracts columns of genes from supplementary tables. Genes are given as human symbols even where the study used another organism, and not in the table's order.

Genes (10): B4GALT1, CFHR1, CST6, DCD, FABP5, GDA, KLK11, PDCD6, SERPINA7, TMSB4X
Column: EMMM-11-e9695.nxml--Gene_name
Caption: The experiments above revealed that acitretin selectively activated ADAM**1**  Significantly changed proteins in AD patients treated with acitretinBCAMB4GALT1ST6GAL2CFHR1GDAKLK11PTPRSSERPINA7CSPG4TMSB4XPDCD6CST6DCDFABP5

Genes (1152): A1BG, A2M, A4GALT, ABCA2, ABHD12B, ABHD14A, ABI3BP, ACHE, ACTB, ACTG1, ACTN1, ACTN4, ACTR3, ACVR1B, ACYP1, ACYP2, ADA2, ADAM10, ADAM11, ADAM15, ADAM22, ADAM23, ADAM9, ADAMDEC1, ADAMTS1, ADAMTS4, ADAMTS8, ADAMTSL2, ADGRB1, ADGRB2, ADGRB3, ADGRG1, ADGRL1, ADGRL3, ADM, AEBP1, AFM, AGRN, AGT, AHCY, AHSG, AHSP, AK1, AKR1B1, ALAD, ALB, ALCAM, ALDH1A1, ALDOA, ALDOC, AMBP, ANG, ANGPTL7, ANK1, ANTXR1, ANXA1, ANXA5, ANXA6, AP2B1, APCS, APLP1, APLP2, APOA1, APOA2, APOA4, APOB, APOC1, APOC2, APOC3, APOD, APOE, APOF, APOH, APOL1, APOM, APP, AQP4, ARG1, ARHGDIA, ARHGDIB, ARMH4, ARPC4, ART3, ASAH1, ATP1B1, ATP1B2, ATP5F1B, ATP6AP1, ATP6AP2, ATRN, AXL, AZGP1, B2M, B3GALNT1, B3GNT2, B3GNT9, B4GALNT1, B4GALT1, B4GALT5, B4GAT1, BAMBI, BASP1, BCAM, BCAN, BCHE, BGN, BLMH, BLVRB, BMP1, BPGM, BPI, BPNT2, BSG, BTD, C11orf87, C16orf89, C1QA, C1QB, C1QC, C1QTNF3, C1QTNF4, C1R, C1RL, C1S, C1orf56, C2, C3, C3AR1, C4A, C4B, C4BPA, C5, C6, C7, C8A, C8B, C8G, C9, CA1, CA11, CA2, CACHD1, CACNA2D1, CACNA2D2, CACNA2D3, CADM1, CADM2, CADM3, CADM4, CALB1, CALM1, CALR, CALY, CAMK2A, CAMK2B, CAMK2D, CAMK2G, CAMP, CAND1, CANT1, CANX, CAP1, CAPG, CAPZB, CARTPT, CASP14, CAT, CBLN1, CBLN2, CBLN3, CBLN4, CBR1, CBR3, CCDC126, CCDC40, CCK, CCL14, CCN2, CD109, CD14, CD163, CD177, CD200, CD248, CD320, CD33, CD44, CD58, CD59, CD5L, CD74, CD81, CD84, CD99, CD99L2, CDH10, CDH11, CDH13, CDH15, CDH2, CDH20, CDH22, CDH4, CDH5, CDH6, CDH7, CDH8, CEL, CELSR2, CEMIP, CETP, CFB, CFD, CFH, CFHR1, CFHR2, CFI, CFL1, CFP, CGREF1, CHAD, CHGA, CHGB, CHI3L1, CHI3L2, CHID1, CHIT1, CHL1, CHRD, CHRDL1, CHST10, CHST15, CHST8, CKB, CLC, CLEC11A, CLEC3B, CLIC1, CLIC4, CLMP, CLN5, CLSTN1, CLSTN2, CLSTN3, CLTC, CLU, CLUL1, CNDP1, CNTFR, CNTN1, CNTN2, CNTN3, CNTN4, CNTN5, CNTN6, CNTNAP2, CNTNAP4, CNTNAP5, COCH, COL12A1, COL14A1, COL15A1, COL16A1, COL18A1, COL1A1, COL1A2, COL21A1, COL3A1, COL5A1, COL6A1, COL6A2, COL6A3, COLEC12, COMP, CORO1A, COTL1, CP, CPB1, CPB2, CPD, CPE, CPLX2, CPN1, CPN2, CPPED1, CPQ, CPVL, CPXM2, CRB2, CRISP3, CRISPLD1, CRP, CRTAC1, CRYM, CSF1, CSF1R, CSF2RA, CSPG4, CSPG5, CST2, CST3, CST6, CTBS, CTHRC1, CTSA, CTSB, CTSC, CTSD, CTSF, CTSG, CTSH, CTSL, CTSO, CTSZ, CUTA, CXCL12, CXCL16, CYTL1, DAG1, DBH, DBI, DCD, DCN, DDAH1, DDB1, DDR1, DEFB1, DGCR2, DIPK1C, DIPK2B, DKK3, DLD, DLK2, DMKN, DNA2, DNAJC3, DNASE2, DNER, DPP7, DSC1, DSC2, DSC3, DSG1, DSG2, DSP, ECM1, ECM2, EDN3, EEF2, EFCAB14, EFEMP1, EFEMP2, EFNA1, EFNA3, EFNA5, EFNB1, EFNB2, EFNB3, ELANE, ELFN2, ELN, ENDOD1, ENO1, ENO2, ENPP2, ENPP6, EPDR1, EPHA10, EPHA4, EPHA5, EPHA7, EPHB2, EPHB6, ERAP1, ERBB4, ERP44, ESAM, ESD, EXTL2, F10, F11, F12, F13A1, F2, F5, F9, FABP3, FABP4, FABP5, FAIM2, FAM171A1, FAM174A, FAM20B, FAM20C, FAM3C, FAT2, FBLN1, FBLN2, FBLN5, FBLN7, FBN1, FCGBP, FCN1, FCN3, FETUB, FGA, FGB, FGFBP2, FGFR1, FGFR2, FGFR3, FGG, FGL2, FLG2, FLNA, FMOD, FN1, FRRS1L, FRZB, FSCN1, FSTL1, FSTL3, FSTL4, FSTL5, FUCA1, FUCA2, FURIN, FXYD6, GAA, GALC, GALNS, GALNT1, GALNT10, GALNT13, GALNT15, GALNT18, GALNT2, GALNT6, GALNT7, GANAB, GAP43, GAPDH, GAS6, GASK1A, GASK1B, GC, GCA, GDA, GDF11, GDI1, GDI2, GFRA1, GFRA2, GFRA3, GGCT, GGH, GJA1, GLG1, GLOD4, GLRX, GM2A, GMFB, GNAI2, GNAS, GNPTG, GNS, GOLIM4, GOLM1, GOLM2, GOT1, GOT2, GPC1, GPC4, GPI, GPLD1, GPNMB, GPR158, GPR180, GPR37, GPR37L1, GPX3, GRB2, GRIA4, GRN, GSN, GSTO1, GSTP1, GUCA2A, H1-5, H4C1, HABP2, HAPLN4, HAVCR2, HBA1, HBB, HBD, HBM, HBQ1, HDHD2, HEG1, HEXA, HEXB, HGFAC, HK1, HLA-C, HMBS, HMGB2, HNRNPA2B1, HNRNPK, HP, HPR, HPRT1, HPX, HRG, HRNR, HS6ST3, HSP90AA1, HSP90AB1, HSP90B1, HSPA13, HSPA5, HSPA8, HSPB1, HSPE1, HSPG2, HTRA1, HYAL1, HYOU1, ICAM1, ICAM2, ICAM5, ICOSLG, IDH1, IDS, IFNAR2, IGF1, IGF2, IGF2R, IGFALS, IGFBP2, IGFBP3, IGFBP4, IGFBP5, IGFBP6, IGFBP7, IGLON5, IGSF21, IGSF8, IL18BP, IL1RAP, IL6R, IL6ST, IMPA1, INAFM2, ISLR, ISLR2, ITGAM, ITGBL1, ITIH1, ITIH2, ITIH3, ITIH4, ITIH5, ITM2B, ITM2C, JAM2, JAM3, JCHAIN, JUP, KCTD12, KIAA0319, KIAA0319L, KIT, KLK11, KLK6, KLK7, KLKB1, KMT2B, KNG1, KPRP, KRT1, KRT10, KRT14, KRT16, KRT19, KRT2, KRT4, KRT5, KRT77, KRT78, KRT80, KRT9, L1CAM, LAIR1, LAMA2, LAMA4, LAMA5, LAMB1, LAMB2, LAMC1, LAMP1, LAMP2, LAYN, LBP, LCAT, LCN2, LCP1, LDHA, LDHB, LFNG, LGALS1, LGALS3, LGALS3BP, LGALS7, LGI1, LGMN, LINGO1, LINGO3, LIPA, LMAN1, LMAN2, LMLN, LRG1, LRP1, LRP11, LRP1B, LRP8, LRRC4, LRRC4B, LRRTM2, LRTM2, LSAMP, LSR, LTA4H, LTBP1, LTBP2, LTBP4, LTF, LUM, LUZP2, LY6H, LYNX1, LYVE1, LYZ, MAG, MAN1A1, MAN1A2, MAN1B1, MAN1C1, MAN2A1, MAN2A2, MAN2B1, MAN2B2, MANBA, MANEAL, MANSC1, MAPT, MARCKS, MASP1, MATN2, MB, MCAM, MCFD2, MDGA1, MDH1, MDH2, MDK, MEGF10, MEGF8, MEGF9, MERTK, METRN, METRNL, MFAP2, MFAP4, MFGE8, MFRP, MGAT1, MGAT2, MGAT5, MGP, MIA, MIA3, MIF, MINPP1, MLEC, MMP14, MMP17, MMP2, MMP9, MMRN1, MMRN2, MNDA, MOG, MPO, MRC1, MRC2, MSLN, MSN, MST1, MSTN, MT3, MTPN, MXRA7, MXRA8, MYDGF, MYH9, MYL6, MYOC, NAGA, NAGK, NAGLU, NAXE, NCAM1, NCAM2, NCAN, NDRG2, NDRG4, NEBL, NECTIN1, NECTIN3, NEDD8, NEGR1, NELL2, NENF, NEO1, NEU1, NFASC, NGFR, NHLRC3, NICOL1, NID1, NID2, NIF3L1, NLGN1, NLGN2, NLGN3, NMB, NOTCH1, NOTCH3, NPC2, NPDC1, NPPC, NPTN, NPTX1, NPTX2, NPTXR, NPY, NRCAM, NRGN, NRN1, NRP1, NRP2, NRXN1, NRXN2, NRXN3, NSF, NSG1, NSG2, NTM, NTNG1, NTRK2, NTRK3, NUCB1, NUCB2, NUTF2, NXPH1, NXPH4, OAF, OGN, OLFM1, OLFM2, OLFML2A, OLFML3, OMD, OMG, OPCML, ORM1, ORM2, OSCAR, OXT, P4HB, PAFAH1B2, PALM, PAM, PAPLN, PAPPA2, PARK7, PCBP1, PCDH1, PCDH10, PCDH17, PCDH7, PCDH8, PCDH9, PCDHAC2, PCDHGC3, PCDHGC5, PCMT1, PCOLCE, PCP4, PCSK1, PCSK1N, PCSK2, PCSK9, PCYOX1, PDCD6, PDE9A, PDGFA, PDGFB, PDGFRB, PDIA3, PDIA4, PDIA6, PEA15, PEBP1, PEBP4, PENK, PFN1, PGAM1, PGD, PGK1, PGLYRP1, PGLYRP2, PGM1, PGRMC1, PI16, PIANP, PIGR, PIK3IP1, PILRA, PILRB, PIP, PKM, PKP1, PLA2G15, PLBD2, PLD3, PLD4, PLEKHB1, PLG, PLOD1, PLOD3, PLTP, PLXDC1, PLXDC2, PLXNB1, PLXNB2, PLXNB3, PNOC, PNP, PODXL2, POFUT4, POMGNT1, PON1, POSTN, PPBP, PPIA, PPIB, PPIC, PRAP1, PRCP, PRDX1, PRDX2, PRDX6, PRELP, PRG2, PRG4, PRH1, PRKCSH, PRNP, PROC, PROCR, PROS1, PROZ, PRRG1, PRRT1, PRRT2, PRRT3, PRSS23, PRSS8, PRTN3, PSAP, PSMB3, PSME1, PTGDS, PTK7, PTMA, PTN, PTPRD, PTPRF, PTPRG, PTPRK, PTPRM, PTPRN, PTPRN2, PTPRR, PTPRS, PTPRT, PTPRZ1, PVALB, PVR, PZP, QDPR, QPCT, QSOX1, QSOX2, RAB7A, RAC2, RAN, RARRES2, RBP3, RBP4, RCN1, RCN2, RELN, RELT, RETN, RFNG, RGMA, RGMB, RMDN3, RNASE1, RNASE2, RNASE3, RNASE4, RNASET2, RNH1, RNPEP, ROBO1, ROBO2, RPL15, RPL7A, RTBDN, RTN4R, RTN4RL1, RTN4RL2, RYR3, S100A1, S100A11, S100A12, S100A8, S100A9, S100B, S100P, S1PR1, SAA1, SAA4, SBSN, SCG2, SCG3, SCG5, SCN3B, SCRG1, SCUBE2, SDCBP, SDF4, SEL1L, SELENBP1, SELENOM, SELENOP, SELL, SEMA3B, SEMA3F, SEMA3G, SEMA4B, SEMA4C, SEMA4D, SEMA6A, SEMA6B, SEMA6D, SEMA7A, SERPINA1, SERPINA10, SERPINA3, SERPINA4, SERPINA5, SERPINA6, SERPINA7, SERPINB1, SERPINB12, SERPINC1, SERPIND1, SERPINE2, SERPINF1, SERPINF2, SERPING1, SERPINI1, SEZ6, SEZ6L, SEZ6L2, SFRP4, SGCE, SH3BGRL3, SHBG, SHISA5, SHISA6, SHISA7, SIAE, SIL1, SKP1, SLC12A2, SLC12A5, SLC2A1, SLC38A10, SLC39A10, SLC39A12, SLC3A2, SLC4A1, SLC4A4, SLC5A5, SLC6A1, SLIT1, SLITRK1, SLITRK3, SLITRK4, SLITRK5, SLURP1, SMOC1, SMPDL3B, SNCG, SNED1, SOD1, SOD3, SORCS1, SORCS2, SORCS3, SORL1, SORT1, SPARC, SPARCL1, SPINT2, SPOCK1, SPOCK2, SPOCK3, SPON1, SPON2, SPP1, SPRING1, SPTA1, SPTB, SQSTM1, SRGN, SRPX, SSC5D, ST6GAL2, ST6GALNAC1, ST8SIA3, ST8SIA5, STAB1, STC2, STX12, STX7, STXBP5, SULF2, SUSD5, SVIP, SYT7, TAC3, TAFA1, TAFA2, TAFA5, TAGLN, TAGLN2, TALDO1, TCN2, TF, TFRC, TGFBI, TGFBR3, TGOLN2, THBS1, THBS2, THBS4, THY1, TIE1, TIMP1, TIMP2, TIMP4, TINAGL1, TK2, TKT, TLN1, TMED7, TMEM132A, TMEM132C, TMEM132D, TMEM132E, TMEM198, TMEM25, TMEM59L, TMSB10, TMSB4X, TNFRSF12A, TNFRSF1A, TNFRSF21, TNR, TNXB, TPBG, TPI1, TPM3, TPP1, TREM2, TRH, TRIM23, TTLL4, TTN, TTR, TUBB8, TWSG1, TXN, TXNDC17, TXNDC5, TYRO3, UBA1, UBE2L3, UBE2N, UCHL1, UNC5C, UQCC4, UTS2, VAPA, VASN, VCAM1, VCAN, VCL, VCP, VGF, VIM, VMO1, VNN1, VSIG4, VSTM2A, VSTM2B, VTN, VWA1, VWC2, VWF, WBP2, WDR1, WFDC2, WFIKKN2, WSCD1, XXYLT1, XYLT1, YIPF3, YWHAB, YWHAE, YWHAG, YWHAH, YWHAZ, ZP2
Column: EMMM-11-e9695-s002.xlsx-Acitretin_CSF-Potential_ADAM10_substrates_identified_in_Kuhn_et_al_Elife_2016
Caption: among the proteins with increased levels (Fig 6), while over 50 known ADAM10 substrates (**Dataset EV1**)  Dataset EV1  Click here for additional data file

Paper: PMC6460357
